Paper: PMC8968914
Source: Rummagene, which extracts columns of genes from supplementary tables. Genes are given as human symbols even where the study used another organism, and not in the table's order.

Column: Table_1.docx-0-Gene_Name
Caption: The following primers were designed using Primer Express software version 3.0 (Applied Biosystems, USA; **Supplementary Table 1**)  Oligonucleotide primers used in gene expression analysis  Click here for additional data file
Genes (12): BSG, MMP12, MMP13, MMP2, MMP3, MMP8, MMP9, RECK, RPLP0, TIMP1, TIMP3, TIMP4
